Paper: PMC8325265
Gene lists read by software from the paper's tables and supplementary files (Rummagene). Names were converted to human gene symbols, whatever the organism studied; row order is not kept.

Column: 12967_2021_3001_MOESM3_ESM.xlsx-Mutation_frequencies_in_KRAS-Unnamed_0; 12967_2021_3001_MOESM3_ESM.xlsx-Mutation_frequencies_in_TP53-Unnamed_0; 12967_2021_3001_MOESM3_ESM.xlsx-Mutation_frequencies_in_SMAD4-Unnamed_0; 12967_2021_3001_MOESM3_ESM.xlsx-Mutation_frequencies_in_TTN-Unnamed_0; 12967_2021_3001_MOESM3_ESM.xlsx-Mutation_frequencies_in_CDKN2A-Unnamed_0; and 9 more
Caption: the 4 studies. The top five genes with the highest mutation frequency were KRAS, TP5**3**  Additional file 3. Genes with highest mutation frequency in m6A regulators altered and unaltered groups. Mutation frequencies of 20 main m6A regulators in unaltered and altered KRAS, TP53, SMAD4, TTN and CDKN2A groups (cBioPortal)
Genes (20): ALKBH5, EIF3A, FTO, HNRNPA2B1, IGF2BP1, IGF2BP2, IGF2BP3, METTL14, METTL3, RBM15, RBM15B, RBMX, VIRMA, WTAP, YTHDC1, YTHDC2, YTHDF1, YTHDF2, YTHDF3, ZC3H13

Column: 12967_2021_3001_MOESM3_ESM.xlsx-MF_in_m6A_regulators-Unnamed_0
Genes (10): ARID1A, CDKN2A, FLG, KRAS, MUC16, MUC2, SMAD4, TP53, TTN, ZNF814

Column: 12967_2021_3001_MOESM8_ESM.xlsx-METTL3-Correlated_Gene
Caption: negatively correlated with the expression of most writers and erasers (Fig. 7A, Additional file **8**)  Additional file 8. Original data of correlation amongst m6A writers, readers, and erasers in pancreatic cancer(cBioPortal). We found that genes in the same functional category showed highly correlated expression patterns, and expression between most writers, erasers, and readers had a largely positive correlation
Genes (19): ALKBH5, EIF3A, FTO, HNRNPA2B1, IGF2BP1, IGF2BP2, IGF2BP3, METTL14, RBM15, RBM15B, RBMX, VIRMA, WTAP, YTHDC1, YTHDC2, YTHDF1, YTHDF2, YTHDF3, ZC3H13

Column: 12967_2021_3001_MOESM8_ESM.xlsx-METTL14-Correlated_Gene
Genes (18): ALKBH5, EIF3A, FTO, HNRNPA2B1, IGF2BP1, IGF2BP2, IGF2BP3, RBM15, RBM15B, RBMX, VIRMA, WTAP, YTHDC1, YTHDC2, YTHDF1, YTHDF2, YTHDF3, ZC3H13

Column: 12967_2021_3001_MOESM8_ESM.xlsx-WTAP-Correlated_Gene
Genes (17): ALKBH5, EIF3A, FTO, HNRNPA2B1, IGF2BP1, IGF2BP2, IGF2BP3, RBM15, RBM15B, RBMX, VIRMA, YTHDC1, YTHDC2, YTHDF1, YTHDF2, YTHDF3, ZC3H13

Column: 12967_2021_3001_MOESM8_ESM.xlsx-VIRMA-Correlated_Gene
Genes (16): ALKBH5, EIF3A, FTO, HNRNPA2B1, IGF2BP1, IGF2BP2, IGF2BP3, RBM15, RBM15B, RBMX, YTHDC1, YTHDC2, YTHDF1, YTHDF2, YTHDF3, ZC3H13

Column: 12967_2021_3001_MOESM8_ESM.xlsx-RBMX-Correlated_Gene
Genes (15): ALKBH5, EIF3A, FTO, HNRNPA2B1, IGF2BP1, IGF2BP2, IGF2BP3, RBM15, RBM15B, YTHDC1, YTHDC2, YTHDF1, YTHDF2, YTHDF3, ZC3H13

Column: 12967_2021_3001_MOESM8_ESM.xlsx-RBM15-Correlated_Gene
Genes (14): ALKBH5, EIF3A, FTO, HNRNPA2B1, IGF2BP1, IGF2BP2, IGF2BP3, RBM15B, YTHDC1, YTHDC2, YTHDF1, YTHDF2, YTHDF3, ZC3H13

Column: 12967_2021_3001_MOESM8_ESM.xlsx-RBM15B-Correlated_Gene
Genes (13): ALKBH5, EIF3A, FTO, HNRNPA2B1, IGF2BP1, IGF2BP2, IGF2BP3, YTHDC1, YTHDC2, YTHDF1, YTHDF2, YTHDF3, ZC3H13

Column: 12967_2021_3001_MOESM8_ESM.xlsx-ZC3H13-Correlated_Gene
Genes (12): ALKBH5, EIF3A, FTO, HNRNPA2B1, IGF2BP1, IGF2BP2, IGF2BP3, YTHDC1, YTHDC2, YTHDF1, YTHDF2, YTHDF3

Column: 12967_2021_3001_MOESM8_ESM.xlsx-FTO-Correlated_Gene
Genes (11): ALKBH5, EIF3A, HNRNPA2B1, IGF2BP1, IGF2BP2, IGF2BP3, YTHDC1, YTHDC2, YTHDF1, YTHDF2, YTHDF3

Column: 12967_2021_3001_MOESM8_ESM.xlsx-ALKBH5-Correlated_Gene
Genes (10): EIF3A, HNRNPA2B1, IGF2BP1, IGF2BP2, IGF2BP3, YTHDC1, YTHDC2, YTHDF1, YTHDF2, YTHDF3

Column: 12967_2021_3001_MOESM8_ESM.xlsx-YTHDF1-Correlated_Gene
Genes (9): EIF3A, HNRNPA2B1, IGF2BP1, IGF2BP2, IGF2BP3, YTHDC1, YTHDC2, YTHDF2, YTHDF3

Column: 12967_2021_3001_MOESM8_ESM.xlsx-YTHDF2-Correlated_Gene
Genes (8): EIF3A, HNRNPA2B1, IGF2BP1, IGF2BP2, IGF2BP3, YTHDC1, YTHDC2, YTHDF3

Column: 12967_2021_3001_MOESM8_ESM.xlsx-YTHDF3-Correlated_Gene
Genes (7): EIF3A, HNRNPA2B1, IGF2BP1, IGF2BP2, IGF2BP3, YTHDC1, YTHDC2

Column: 12967_2021_3001_MOESM8_ESM.xlsx-YTHDC1-Correlated_Gene
Genes (6): EIF3A, HNRNPA2B1, IGF2BP1, IGF2BP2, IGF2BP3, YTHDC2

Column: 12967_2021_3001_MOESM8_ESM.xlsx-YTHDC2-Correlated_Gene
Genes (5): EIF3A, HNRNPA2B1, IGF2BP1, IGF2BP2, IGF2BP3

Column: 12967_2021_3001_MOESM2_ESM.xlsx-Number_of_mutations-Unnamed_0
Caption: and is recognized by “readers.” We initially used cBioPortal to evaluate genetic alterations in **2**  Additional file 2. Original data of genetic alterations of 20 main m6A regulators in 776 cases from 4 pancreatic cancer studies (cBioPortal). Mutation types and mutation number of different mutation types present in 20 main m6A regulators from 776 cases (cBioPortal). Copy number alterations (CNAs) in 20 main m6A regulators from 776 cases (cBioPortal). CNAs Copy number alterations, AMP Amplification, HOMDEL Homozygously deleted
Genes (17): ALKBH5, EIF3A, FTO, HNRNPA2B1, METTL14, METTL3, RBM15, RBM15B, RBMX, VIRMA, WTAP, YTHDC1, YTHDC2, YTHDF1, YTHDF2, YTHDF3, ZC3H13

Column: 12967_2021_3001_MOESM2_ESM.xlsx-CNAs-Unnamed_0
Genes (18): ALKBH5, EIF3A, FTO, HNRNPA2B1, IGF2BP1, METTL14, METTL3, RBM15, RBM15B, RBMX, VIRMA, WTAP, YTHDC1, YTHDC2, YTHDF1, YTHDF2, YTHDF3, ZC3H13
